Paper: PMC10926630
Gene lists read by software from the paper's tables and supplementary files (Rummagene). Names were converted to human gene symbols, whatever the organism studied; row order is not kept.

Column: 12931_2024_2742_MOESM1_ESM.pdf-4-IVL
Genes (63): NCCRP1, KRT80, TCP11L2, CWH43, SCNN1B, GNE, PLAC8, PGLYRP4, PSCA, ELF5, FUT6, SPRR1A, EPS8L1, BAMBI, CEACAM5, SH3BGRL2, SLC28A3, TMPRSS11E, TEC, NEBL, SDR9C7, EPHX3, SMIM5, PIM1, PADI1, SPNS2, KRT6C, FRZB, BCAT1, UPK1A, SLC5A1, CYP3A5, ATP6V1C2, PRDM1, S100A12, MAP3K8, LYNX1, KRT13, SETD7, ATP13A4, GPNMB, RAB11FIP1, FBP1, MT1H, ALDH1L2, TMPRSS11D, PPP2R2C, KRT6B, TGM5, ALDH1A1, PWWP3B, STEAP4, HOXB2, WNT5A, GULP1, TSHZ2, CPEB3, KLK11, SLC34A2, METRNL, CAPN14, TTC22, SYTL5

Column: 12931_2024_2742_MOESM1_ESM.pdf-5-LOC101927490
Genes (56): RDH12, DUSP1, CIART, WNT5A, KLK6, CALB1, CDKN2B, MGAT4A, BNIPL, KLK13, ACP3, CXCL14, ARHGAP30, AQP5, WFDC12, KLK10, ALDH3B2, WFDC5, EFNA3, NR1D1, CTH, DLX5, MYH14, IL22RA1, MAB21L4, PIK3AP1, ENDOU, KLK7, FLG, RNF225, FOLR3, SPINK5, LIPH, YPEL2, YOD1, NECTIN4, NDRG2, ANXA9, GUCY1B1, NCF2, CNGA1, NOD2, ULBP1, CEACAM1, GDPD3, CNKSR3, SLC6A9, SLC10A6, ALOXE3, CLCA4, TTC9, CHST6, C15orf62, CHI3L1, MAP3K8, LY6G6C

Column: 12931_2024_2742_MOESM1_ESM.pdf-6-Unnamed_0
Genes (60): LNX1, IL36RN, TNFAIP2, GJB6, ABCG1, CEACAM6, ABO, TRIB3, B4GALNT3, LRRC37B, CPEB4, MPZL3, MXD1, CREBRF, KAT2B, ID4, GCNT3, SLC26A9, SULT1B1, FUT3, CD36, USP35, POU2F3, PAQR5, TMEM80, SPRR4, S100A9, C12orf56, ZNF117, TCN1, NPR3, DBP, KCNE1, PPM1L, B3GNT6, PCDH1, TMEM184A, SLCO4A1, CD55, KLHL24, YPEL3, RNF222, CLIC3, RASGEF1B, LCE3E, CRISP3, SASH1, ZFP36, PNLIPRP3, MIER3, A2ML1, PDE9A, NAMPT, GCNT4, HMOX1, RDH13, SPTSSB, ZNF365, PLEKHM1, GRHL1

Column: 12931_2024_2742_MOESM1_ESM.pdf-7-SLPI
Genes (59): CPEB2, ATG9B, ABLIM3, TST, INSR, ZBTB7C, DUSP5, TOM1, VN1R1, KRTAP20-1, S100P, SLC13A5, PPP1R15A, RRAGD, SPMAP1, IL36B, VLDLR, HDAC5, FAM43A, BMP2, JUN, LDLRAD1, SLC2A12, FOSB, EEIG1, LRRK2, SCEL, KLK8, ELOVL7, JMY, RGS17, HPGD, N4BP3, USP54, TXK, TMTC1, GDPD1, TMPRSS11F, FUT2, GAB2, SPRR3, TBL1X, SPINK8, GFPT1, TGM1, DUSP16, SGPP2, PRSS22, P2RY1, MXI1, ZNF750, ZNF836, ST3GAL4, SLCO4C1, PLEKHG1, TJP3, SLC7A11, GNRHR, SPRR2A

Column: 12931_2024_2742_MOESM1_ESM.pdf-8-CGNL1
Genes (40): MSMB, DENND1B, MGLL, NRARP, PAQR8, SLC39A2, FER1L6, GRHL3, ADGRL2, PHLDB3, RRH, SOWAHB, PER3, PIP5K1B, CCNL1, SLC60A1, ZNF292, HBP1, ERBB3, ZDHHC21, NR1D2, RNF39, ARG2, CAMSAP3, RHOV, RNF223, FNIP2, ATP2C2, GTPBP2, BMP6, PPP1R3D, TRIB1, SIPA1L2, TP53INP1, C6orf15, TP53INP2, TLCD2, CAPN5, GYS2, CES3

Column: 12931_2024_2742_MOESM1_ESM.pdf-9-KCNC2
Genes (45): CSTB, STX11, FOS, CAMK2D, EVPL, OCLN, ECM1, CDKN2AIP, TSPAN6, HK2, EPHB3, BICDL2, PXK, SORT1, SULT2B1, TENT5C, UBL3, MINAR1, B4GALT5, RORA, C6orf132, CYP2C19, HSPB8, KRT16, HSPA9, KLK14, IL1R1, WDR72, GAREM1, ARHGEF10L, CDH26, CTSV, NEB, LRAT, FAM180A, GGT6, IL1RN, IKZF2, NEIL1, LAYN, MID2, PRSS27, DGAT2, GARRE1, DENND2C

Column: 12931_2024_2742_MOESM1_ESM.pdf-10-EPHX1
Genes (52): PDZRN3, RASSF5, PIP, SLC17A5, ABLIM1, GPCPD1, MAF, RB1CC1, OVOL1, RAET1L, LGALS13, LYST, GLRX, ITGB7, PLXDC2, TPD52L1, NEBL, CDK19, ITPRIP, PCDHB13, PCK2, SLC10A5, PODNL1, RBCK1, EPHA4, FBXL20, MAP2, ADAP2, PPIF, RALGPS2, ZNF350, SLC24A3, KLF8, PLD1, PLEKHG6, NR3C2, KLF4, H1-0, PMM1, USP6NL, NDRG4, GCNT4, ME1, FAAH2, ABO, CADM4, ZNF493, INA, DSC2, ZNF773, APOL6, KLF11

Column: 12931_2024_2742_MOESM1_ESM.pdf-11-FOXO3
Genes (51): DAAM1, CES2, TIPE3, ANKDD1A, CBX4, YTHDC1, PELI1, ARHGAP27, FAM220A, AFDN, SLC22A23, AMOTL2, PPL, RHBG, TAF7, PSAT1, KIF13B, PIK3IP1, CAPNS2, WDSUB1, HPSE, LONRF1, SEMA4D, KLC1, TET2, PLD2, LPAR6, SIRT7, ELF3, NUAK2, ZNF404, HIVEP1, IL34, ZDHHC13, CALCOCO1, SAMD9, GBP5, ADGRG1, CAMK1D, NCOA2, DMGDH, LMO7, PLD1, DENND11, GK, SERPINB7, CDKL5, EML5, TUT7, ASNS, TANC1

Column: 12931_2024_2742_MOESM1_ESM.pdf-12-ATP6V0D2
Genes (52): UGGT1, KIAA0232, KLF3, PER1, LAMA3, LGALSL, NUP188, PLEKHN1, PARPBP, MBOAT1, HAUS1, PCDHB10, ECI2, PKIA, STEAP2, ZRANB1, ADAM8, MAP3K5, IQGAP3, IGFBP7, SCARA3, GSR, CITED2, CATSPERB, ALYREF, LMNB2, CHST3, ADGRE5, LAMB1, CHEK1, HERPUD1, LYPD5, CENPM, POLR3G, PPFIBP2, TACC2, HMGB2, CAVIN1, H2BC26, TPRG1, RRP12, DENND3, SLC25A13, MMS22L, PIK3R3, CXCL17, PSIP1, IRS2, ABL2, ATP5MC1, AFAP1L1, SMOX

Column: 12931_2024_2742_MOESM1_ESM.pdf-13-PDE4DIP
Genes (60): CEMIP, ANAPC1, TSPAN1, NUP107, WDR77, ITGBL1, MCM4, ITGB6, CLN6, RANBP1, NCKAP5, FARSB, CEL, ARHGAP42, R3HDM1, TRAPPC6A, PKMYT1, CNTLN, DTYMK, NVL, MCM5, IRAK3, GALNT18, SCARB1, SP110, IPO4, TMEM164, SERTAD4, POLR1A, PRIM2, CENPF, HSPH1, CADPS2, DHX9, PTPRS, ORC1, LGALS3BP, BRCA1, RFC5, GINS3, TMEM97, NRG1, AXL, STC1, INCENP, KLHL13, DERL3, BARD1, KIF20B, PLK4, EPGN, NR2F2, H2BC15, ERCC6L, TBCD, CXCL10, ALDH7A1, GALNT2, MIS18BP1, MOB3B

Column: 12931_2024_2742_MOESM1_ESM.pdf-14-PHKA2
Genes (49): SLFN12, PLCD4, ID3, AURKA, TTC27, ZNF724, PNPT1, CD274, PHTF1, UTP4, RUMY1, MIPEP, FKBP10, TLCD1, SMC2, THOP1, CPAP, WDR62, ECT2, SLC20A1, GXYLT2, NUP155, TRAM2, FANCM, TNFRSF21, IL6R, HPRT1, CCDC150, DHFR, SLC16A2, SNRPN, ATR, LIG1, FOCAD, SUV39H1, NUSAP1, MLH1, DONSON, CHST11, RAD51C, XYLT2, AFG2A, RRS1, MTHFD1, PHF19, ANXA6, NDC1, ACO1, NCLN

Column: 12931_2024_2742_MOESM1_ESM.pdf-15-C18orf54
Genes (62): EFEMP1, PSMC3IP, IFI44, AGRN, ADAM28, DDIAS, DZIP1, DEPDC1, TOMM40, CDH3, VSTM2L, GEN1, MELK, GASK1B, C5orf34, CD109, ANO1, CENPN, DNA2, ARHGAP42, IFITM2, H4C5, NPNT, SLC25A28, H4C2, ATAD2, CCDC18, USP18, NASP, TYMS, ATAD5, SLC4A7, RGCC, NOL6, LRIG1, HMGN2, BORA, ATIC, PRTFDC1, FOXM1, CENPW, PIK3C2G, KPNA2, SRM, TTK, XDH, H3C6, TFPI2, GMNN, JADE2, ASPM, UHRF1, ALDH1B1, EGFL6, FIRRM, AP2B1, PXDN, ARHGAP11A, NUP93, IGFBP4, PRC1, POLE2

Column: 12931_2024_2742_MOESM1_ESM.pdf-16-CENPK
Genes (57): H4C13, TOP2A, ORC6, NEK2, STIL, CKAP2L, SLFN13, AOX1, CCNB2, H2AC8, RBL1, WDR4, ARHGDIB, RFC2, KIF24, ARHGAP11B, DARS2, POLA2, EPB41L2, RFC3, TK1, NNAT, PDIA4, SGO2, CC2D2A, NAPEPLD, CDC6, RPL39L, TPX2, CDCA8, GALNT6, PRIM1, DNMT1, GLB1L2, AADAT, COTL1, UTP20, CDCA7, GALNT5, FANCB, S1PR5, CENPA, C3, H3C11, MID1, ZWILCH, KNTC1, CDC25A, DEPDC1B, CYP1A1, DPYSL3, TACC3, SPDL1, STAT4, H2BC9, SNRPN, FANCD2

Column: 12931_2024_2742_MOESM1_ESM.pdf-17-EPCAM
Genes (72): PARP1, DSCC1, POLQ, DDX60, SPAG5, CAVIN2, THBS1, KIF11, H3C13, HSPG2, MKI67, FASN, H1-3, KIF23, ASF1B, BLM, CCNB1, PTGES, EYA1, TAGLN, H3C2, ARHGAP18, MCM2, KIF15, UCHL1, CDCA2, UBE2C, LRRCC1, RAD54L, KIF18B, SPC25, FKBP5, ARHGEF39, PLOD2, RAD51, CEP78, CENPO, RAD51AP1, SLC43A2, HAUS8, CCNA2, NEIL3, OIP5, CDC45, H4C4, TTF2, MCM8, BUB1, KIF2C, APOD, KCNN4, SKP2, TMPO, TPM2, H2BC13, CEP55, CAVIN3, SKA3, SGO1, NCAPD3, SKA1, ANLN, NCAPG2, FHOD3, CDKN3, TNS3, SFR1, EME1, GRAMD1B, PLK1, ZNF367, WDHD1

Column: 12931_2024_2742_MOESM1_ESM.pdf-18-Unnamed_0
Genes (61): MCAM, DTL, FBN2, KIF18A, MYBL2, KNL1, NDC80, CHRNA5, CPA4, HELLS, GINS4, SLC9A7, KIF14, DLGAP5, NCAPH, MAD2L1, SCFD2, AGR2, FANCA, H2AX, UBE2T, CDCA3, GINS1, TRIP13, MNS1, TICRR, FBXO5, CDK1, GTSE1, AURKB, FANCI, CCNF, CFH, LGALS1, MCM10, POLA1, CDC20, HASPIN, PRKDC, H2AC21, DIAPH3, SHCBP1, ZWINT, H1-5, PTAFR, KIF20A, PTTG1, BIRC5, ESCO2, TFRC, MCM3, SPDEF, RAD51D, CTNNAL1, CDC7, NCAPG, BRIP1, HMMR, SELENBP1, KIF4A, CENPE

Column: 12931_2024_2742_MOESM1_ESM.pdf-19-SCCPDH
Genes (44): EXO1, SERPINF1, HJURP, WDR76, RRM2, PLAT, H2AC4, SLC9A7, APOLD1, CYP4X1, SEMA3A, MYL9, H2BC3, H3C8, CLSPN, H2AC15, SFXN2, CENPI, FAM111B, TNC, H3C1, LMNB1, MCM6, CYP1B1, H4C1, EDNRA, SPC24, GINS2, H3C12, H3C7, MMP28, SNRPN, H2BC14, H2AC14, PBK, CXCL5, PEG10, H2AC13, H1-1, CIP2A, GALNT12, TMEM156, IFI6, ABCG2
